Gene lists read by software from the paper's tables and supplementary files (Rummagene). Names were converted to human gene symbols, whatever the organism studied; row order is not kept.

Genes (43): AANAT, ABCC3, ABCC4, ABCG2, ACE, ACHE, ADORA1, AKR1C1, ALB, ANO1, BBOX1, BCHE, CDK1, CDK2, CDK6, CDK7, CTSK, CYP1A2, CYP2C19, CYP2C9, CYP3A4, DHFR, ELANE, EPHX1, FNTB, GFPT1, GRK5, GSK3B, HDAC9, HRH2, JAK3, MMP9, MTR, NPY1R, OPRD1, OPRM1, RAD51, SIRT1, SLC22A1, SLC22A6, TERT, TGM2, TYMS
Column: DataSheet1.docx-4-Gene_Symbol
Caption: Click here for additional data file

Genes (11): ABCG2, AKR1C1, ANO1, DHFR, FNTB, GRK5, MMP9, OPRD1, RAD51, SLC22A6, TYMS
Column: fphar-13-936758.nxml--Target_name
Caption: value less than 10,000 nM, which presents the physical interaction between drugs and targets (**Table 3**)  Physical drug-target interaction pairs and IC50 valuesCytochrome P450 2C9AKR1C1SLC22A6Histamine H2 receptorNeuropeptide Y receptor type 1GRK5MMP9ANO1FNTBOPRD1RAD51ABCG2TYMSDHFR

Paper: PMC9445420
